Source: Rummagene, which extracts columns of genes from supplementary tables. Genes are given as human symbols even where the study used another organism, and not in the table's order.

Genes (111): ACTG1 ADCY1 ADGRV1 ARX ASPM BDP1 BSND CABP2 CASK CCDC50 CDH23 CDK5RAP2 CEACAM16 CIB2 CLDN14 CLIC5 CLRN1 COCH COL11A2 COL4A6 CPAP CRYM DCDC2 DCX DIABLO DIAPH1 DSPP ELMOD3 EPS8 ESPN ESRRB EYA4 FKRP FKTN GDI1 GIPC3 GJB2 GJB3 GJB6 GPSM2 GRHL2 GRXCR1 GRXCR2 GSDME HGF HOMER2 ILDR1 KARS1 KCNQ4 LARGE1 LHFPL5 LOXHD1 LRTOMT MARVELD2 MCPH1 MET MSRB3 MT-CO1 MYH14 MYH9 MYO15A MYO3A MYO6 MYO7A NARS2 NRXN1 OSBPL2 OTOA OTOF OTOG OTOGL P2RX2 PAFAH1B1 PCDH15 PJVK PNPT1 POMGNT1 POMT1 POMT2 POU3F4 POU4F3 PRPS1 PTPRQ RAB39B RAB3GAP1 RDX RIPOR2 SERPINB6 SLC17A8 SLC26A4 SLC26A5 SMPX STRC STXBP1 SYNE4 TBC1D24 TECTA TJP2 TMC1 TMEM132E TMIE TMPRSS3 TNC TPRN TRIOBP TSPEAR USH1C USH1G USH2A WFS1 WHRN
Column: supp_mcs.a002519_Supplemental_Material.docx-2-Gene
Caption: Supplemental Material

Paper: PMC5983175
